Gene lists read by software from the paper's tables and supplementary files (Rummagene). Names were converted to human gene symbols, whatever the organism studied; row order is not kept.

Genes (166): ABCA3 ABCB1 ABCB11 ABCC2 ABCG2 ACACB ACE ACP5 ACSS3 ADRB2 AKR1C1 AKR1C2 AKR1C3 AKR1C4 ALB ALDH1A1 ALDH1B1 ALDH2 ALDOA ALDOB ALOX5 ALPL AMN ANGPTL4 AOX1 APOA1 ARG1 B3GAT1 BCHE BDNF BGLAP BRCA1 CA2 CA5A CALCA CASR CAT CAV1 CBR1 CBS CCL2 CD36 CDKN3 CETP CFTR CLCNKA CNR1 CP CPS1 CTH CYB5A CYP17A1 CYP19A1 CYP1A1 CYP21A2 CYP24A1 CYP27A1 CYP27B1 CYP2B6 CYP2C19 CYP2C9 CYP2D6 CYP2E1 CYP3A7 DDC DPP4 DSP EDN1 EPM2A EPO F12 FABP4 FBP1 FGFR4 FTCD G6PD GAMT GAPDH GCSH GHR GLDC GPT GRIA1 GRIA2 GRIA4 GSR HAL HBB HGD HMBS HNF1A HNF4A IFNG IGFBP3 IL13 IL1B IL6 JUN KCNJ1 KCNJ10 KCNJ5 KL KYNU LDHA LDLR LEPR LIPA LPL LTC4S MAOB MAT1A MB MMACHC MME MMP1 MMP9 NOS1 NQO1 NR1I2 NR3C2 ODC1 OPLAH PAH PC PCSK9 PGR PIK3R1 PLA2G1B PLA2G2A PLA2G4A PON1 PPARG PRKAA2 PTPN1 PYGM RBP4 RETN RORA SCNN1G SELE SLC16A1 SLC2A1 SLC2A3 SLC4A1 SLC52A2 SLC5A6 SLC6A3 SLC6A8 SLC9A3 SNCA SPP1 SRD5A1 SULT1A1 TDO2 TF TFRC TH TLR4 TNFRSF11A TNFSF11 TPI1 TPO TSHR TTPA UGT2B15 XDH
Column: 12672_2025_3540_MOESM1_ESM.csv--x

Paper: PMC12474791
